Paper: PMC5630028 (part 4 of 4)
Gene lists read by software from the paper's tables and supplementary files (Rummagene). Names were converted to human gene symbols, whatever the organism studied; row order is not kept.

Column: supp_gr.220533.117_Supplemental_File_S5_TP53-regulated_gene_classes.xlsx-Sheet1-Unnamed_25
Caption: Supplemental Material
Genes (1599): AAGAB, AARD, ABCB10, ABCB4, ABCB7, ABHD10, ABHD5, ABHD8, ABI2, ABITRAM, ACAA2, ACADM, ACAT2, ACD, ACOT11, ACOT4, ACP2, ACP6, ACSS3, ACTL6A, ACTR5, ACTR6, ADD2, ADGRG6, ADSL, AFAP1L1, AGK, AGPS, AGTPBP1, AHR, AKAP1, AKAP12, AKAP5, AKTIP, ALDH18A1, ALG1, ALG10, ALG10B, ALG5, ALG6, ALKBH2, ALKBH8, AMDHD1, AMIGO2, AMOT, AMPH, ANAPC4, ANAPC7, ANKRD26, ANKRD44, ANLN, ANP32A, ANP32B, ANP32D, ANP32E, ANXA3, AP3M1, APBB1, APC, APPL1, ARG2, ARHGAP11A, ARHGAP19, ARHGEF1, ARHGEF26, ARHGEF39, ARHGEF40, ARID2, ARL13B, ARL6, ARL6IP6, ARMC8, ARMC9, ARMCX2, ARMCX3, ARMCX4, ARMCX5, ARMCX6, ARNT, ARRB2, ARSJ, ARV1, ASB13, ASPM, ASTE1, ATAD2, ATE1, ATF2, ATF6, ATF7IP, ATG4C, ATIC, ATL1, ATL2, ATP1B1, ATP23, ATP2B1, ATP6V0A2, ATP8B1, ATP9A, ATRNL1, AUNIP, AURKA, AURKB, B3GALNT1, B3GNT5, BAG2, BARD1, BAZ1A, BAZ2B, BBS10, BBS5, BCAP29, BCL11A, BCL2, BDH1, BEND3, BEND5, BEND7, BIVM, BMAL1, BMERB1, BNIP1, BORA, BPNT1, BRCA1, BRCC3, BRD3, BRD8, BRIP1, BRPF3, BRSK2, BRWD3, BTBD9, BTF3L4, BTN2A2, BUB1, BUB1B, BUD13, C12orf43, C14orf93, C17orf75, C18orf54, C19orf44, C1GALT1C1, C1orf21, C1orf35, C1orf56, C2CD5, C2orf72, C3AR1, C3orf18, C3orf38, C4orf33, C5orf22, C6orf136, C7orf25, CA2, CACNB3, CACNG4, CALHM5, CAMK2D, CAND1, CAND2, CAPRIN2, CARD6, CARD8, CARMIL1, CASD1, CASP2, CASP6, CASP8, CASP8AP2, CASP9, CBS, CBX1, CBX2, CBX3, CBX7, CBY1, CC2D1A, CC2D2A, CCAR1, CCDC102A, CCDC112, CCDC138, CCDC18, CCDC181, CCDC50, CCDC61, CCDC66, CCDC77, CCDC8, CCDC88A, CCHCR1, CCNA2, CCNB1, CCNB2, CCNE2, CCNF, CCNO, CD2AP, CD58, CDC20, CDC23, CDC25A, CDC25B, CDC25C, CDC27, CDC45, CDC6, CDC7, CDCA2, CDCA3, CDCA7, CDCA7L, CDCA8, CDH11, CDH2, CDIN1, CDK1, CDK14, CDK2, CDK20, CDKN2C, CDKN3, CDO1, CENPA, CENPE, CENPF, CENPI, CENPK, CENPO, CENPQ, CENPU, CEP112, CEP128, CEP131, CEP152, CEP162, CEP192, CEP290, CEP295, CEP41, CEP44, CEP55, CEP57, CEP57L1, CEP70, CEP78, CEP85, CEP97, CFAP298, CFAP97, CHAC2, CHAF1A, CHAF1B, CHAMP1, CHD1L, CHD4, CHEK1, CHIC1, CHMP4C, CHN1, CHRNA5, CHST10, CHUK, CIAO3, CIBAR1, CIP2A, CISD2, CIT, CKAP2, CKAP2L, CLASP2, CLCF1, CLDN12, CLDN23, CLGN, CLIP4, CLK4, CLMN, CLMP, CLN3, CLOCK, CLSPN, CMKLR2, CMPK2, CMTR2, CNKSR2, CNKSR3, CNOT10, CNRIP1, CNTLN, CNTRL, COG5, COMMD2, COMMD3, COMMD7, COPB1, COPS3, COPS4, COQ10A, COQ2, COQ5, COQ9, COX20, CPAP, CPM, CRBN, CREB3L4, CREBL2, CRISPLD1, CRLF3, CRNKL1, CSE1L, CSRP2, CSTF2, CTHRC1, CTNNAL1, CTNS, CUL5, CWC22, CWC27, CXADR, CYB5R5, CYP27A1, CYP2R1, CYP2U1, CYRIB, D2HGDH, DALRD3, DARS2, DBF4B, DBR1, DCAF1, DCK, DCLRE1A, DCTPP1, DDHD1, DDX11, DDX3X, DDX60, DDX60L, DEK, DENND5B, DEPDC1, DEPDC1B, DGKE, DHRS13, DHTKD1, DHX35, DHX36, DHX40, DHX57, DIAPH3, DIPK1A, DLAT, DLG3, DLGAP5, DLK2, DLX1, DLX6, DMAP1, DMTF1, DMXL2, DNA2, DNAAF2, DNAAF5, DNAJB5, DNAJC1, DNAJC18, DNAJC19, DNAJC24, DNAJC9, DNAL1, DNM1L, DNMT1, DOCK10, DOK1, DOLK, DONSON, DPF1, DPY19L4, DRC4, DSC2, DSCC1, DSN1, DTL, DTNA, DTNBP1, DTWD2, DTX3, DUS2, DUS4L, DUSP19, DVL2, DYM, DYRK4, DZANK1, DZIP1L, E2F1, E2F2, E2F5, E2F8, EBAG9, EBP, ECI2, ECT2, EDNRA, EEF1AKMT2, EEF1E1, EEIG2, EFNA5, EHBP1, EHBP1L1, EHD3, EHMT2, EIF2B2, EIF4E, ELF2, ELOVL4, ELOVL5, ELOVL6, ELOVL7, ELP1, EMG1, EML4, EMP2, EN1, ENKD1, ENOPH1, ENPP4, ENPP5, EOGT, EPB41, EPB41L3, EPOR, EPS8, EPS8L1, EPSTI1, ERAL1, ESCO2, ESPL1, ETAA1, ETFDH, ETV1, ETV4, ETV5, EVI2A, EVI2B, EXD2, EXO1, EXOC6, EXOG, EXOSC10, EXOSC2, EXOSC8, EXTL2, EYA2, EYA4, EZH2, EZR, FAABTP, FADS1, FAIM, FAM111A, FAM111B, FAM13A, FAM13B, FAM161A, FAM169A, FAM204A, FAM221A, FAM234B, FAM241B, FAM8A1, FANCA, FANCE, FANCF, FANCG, FANCI, FANCL, FANCM, FAR2, FAXC, FBLIM1, FBXL3, FBXO21, FBXO3, FBXO5, FBXO9, FCHSD1, FEN1, FERMT2, FERRY3, FGF13, FGF2, FGF5, FH, FHOD1, FIGNL1, FIP1L1, FIRRM, FKBP5, FKBPL, FKTN, FN3KRP, FNBP1L, FNDC3A, FOXA1, FOXG1, FOXP1, FPGT, FRA10AC1, FSD1, FSD1L, FUZ, FYCO1, FZD1, FZD7, FZD8, GART, GATA4, GBP1, GCA, GCFC2, GCH1, GCNT1, GDAP1, GDPGP1, GEMIN2, GEMIN6, GEN1, GET1, GGCT, GINS1, GINS2, GINS3, GJC1, GK5, GKAP1, GLMN, GLRB, GLT8D1, GLUL, GMIP, GMNN, GMPPB, GMPR, GMPR2, GMPS, GNAL, GNB4, GNE, GNL1, GNPAT, GNPDA2, GOLPH3L, GPAM, GPANK1, GPATCH11, GPD2, GPR137C, GPR180, GPRASP1, GPSM2, GPT2, GPX8, GREM1, GRIP1, GSPT2, GSTCD, GTF2A1, GTF2IRD1, GTPBP10, GTPBP2, GTPBP3, GTPBP8, GTSE1, GUCY1B1, GYG2, H1-0, H1-10, HACD3, HACE1, HACL2, HARS2, HAT1, HAUS1, HAUS4, HAUS5, HAUS8, HCFC2, HCN3, HDAC2, HDGFL3, HDHD5, HEATR5B, HECTD2, HELLS, HEXIM2, HIKESHI, HJURP, HLA-DPB1, HLTF, HMGA2, HMGB2, HMMR, HMX2, HNMT, HNRNPLL, HNRNPUL2, HOXA10, HOXA11, HOXA2, HOXA3, HOXA4, HOXA7, HOXB2, HOXB3, HOXC4, HPF1, HPS3, HSD17B11, HSPA13, HTATSF1, HUNK, HYLS1, IBTK, ICE2, IFFO1, IFI44, IFIT1, IFIT2, IFRD1, IFT22, IFT38, IFT56, IFT80, IFT81, IFT88, IGF2BP3, IGFLR1, IKZF2, IL17RB, IL18, ILDR2, IMMP1L, IMPA1, IMPA2, IMPDH2, INCENP, ING2, INO80E, INSIG2, INTS10, INTS13, INTS7, INTS8, INTS9, IPO8, IPO9, IQCB1, IRF2BPL, IRF8, IRX5, ISCA2, ISL1, ISOC1, ITGB3BP, ITPKA, JADE1, JAKMIP2, JAZF1, JTB, KATNA1, KATNAL1, KBTBD4, KCNA6, KCNJ2, KCNK1, KCNMB4, KCNS3, KCTD12, KCTD15, KCTD3, KDELR3, KDM3A, KHK, KIAA1143, KIF11, KIF14, KIF15, KIF16B, KIF18A, KIF18B, KIF20A, KIF20B, KIF22, KIF23, KIF2C, KIF4A, KIF5B, KIF5C, KIF7, KIFBP, KIFC1, KLHL13, KLHL4, KNSTRN, KNTC1, KPNB1, KYAT3, L2HGDH, L3MBTL2, L3MBTL3, LANCL1, LBR, LCLAT1, LCMT1, LEMD3, LEO1, LGALSL, LIG4, LIN9, LMBRD1, LMCD1, LMNB1, LONRF1, LPCAT4, LPL, LRAT, LRRC40, LRRC42, LRRC45, LRRC8B, LRRC8C, LRRCC1, LUM, LYPD6, LYPD6B, LYPLAL1, LYRM7, MACROH2A2, MAD2L1, MAGEF1, MAGEH1, MAGI3, MAMSTR, MAN1A1, MANEA, MAP3K12, MAP3K4, MAP3K5, MAP3K6, MAP9, MARCHF9, MARCKS, MARK1, MASTL, MAT2A, MAT2B, MAVS, MBD4, MBIP, MBLAC2, MBNL3, MBTPS2, MCM10, MCM2, MCM3, MCM4, MCM5, MCM6, MCM7, MCM8, MCMBP, MCOLN3, MCTP2, MCUB, MDFIC, ME2, MED21, MED30, MEIS2, MELK, MESD, MET, METAP1, METTL1, METTL14, METTL17, METTL18, METTL21A, METTL23, METTL2A, METTL4, METTL5, MEX3A, MFN1, MFSD6, MIF4GD, MIOS, MIPOL1, MIS18A, MIS18BP1, MITF, MKI67, MKS1, MLKL, MLLT10, MLLT6, MMACHC, MMADHC, MMGT1, MMS22L, MMUT, MNAT1, MND1, MNS1, MOCS1, MOGS, MORN4, MPI, MPP1, MPP2, MPPE1, MPST, MREG, MRPL1, MRPL19, MRPL22, MRPL35, MRPL46, MRPS27, MRPS5, MRPS9, MRTFB, MSANTD4, MSH2, MSH3, MSH6, MTA3, MTAP, MTARC2, MTBP, MTCL3, MTERF2, MTFP1, MTFR2, MTHFD1, MTIF3, MTMR4, MTMR6, MTPAP, MTR, MTREX, MTX2, MUS81, MUTYH, MXD3, MYBL1, MYO19, MYOCD, N4BP2, N4BP3, NAA16, NAA40, NAE1, NAIF1, NAP1L2, NAPEPLD, NASP, NAT1, NAT14, NAV1, NBPF1, NCAPD3, NCAPG, NCAPG2, NCAPH, NCBP3, NCKAP1, NCKIPSD, NCOA7, NDC1, NDC80, NDRG4, NDUFS1, NDUFS2, NECAP1, NEDD1, NEIL3, NEK2, NEK3, NEMP2, NETO2, NFATC4, NFIA, NFIB, NFIL3, NFS1, NFU1, NFYB, NGEF, NGLY1, NHLRC3, NIF3L1, NIPA1, NIPSNAP2, NIT1, NKX2-1, NKX2-2, NLE1, NMI, NMU, NNT, NOL11, NOVA1, NPAS2, NPRL2, NR2F1, NR2F6, NRM, NRN1, NSD2, NSL1, NSMAF, NSMCE4A, NSUN4, NSUN5, NT5DC1, NTHL1, NUDT12, NUDT22, NUF2, NUP107, NUP133, NUP160, NUP205, NUP35, NUP37, NUP42, NUP43, NUP54, NUP85, NUP88, NUSAP1, NXPE3, NXPH2, OAS1, OBSL1, ODAD2, ODF2L, ODR4, OGG1, OIP5, ONECUT2, OPA1, ORC1, ORC2, ORC4, OSBPL6, OSBPL9, OSGEPL1, OTUD6B, OTULINL, OTX1, OXCT1, OXNAD1, OXR1, P2RX7, PAF1, PAFAH2, PAGR1, PAICS, PAK1, PALM2AKAP2, PALMD, PAOX, PAQR3, PAQR4, PARP1, PARP12, PARP2, PARP8, PARP9, PARPBP, PATZ1, PAX6, PAX7, PBDC1, PBK, PBX3, PCDH18, PCDH7, PCGF2, PCGF6, PCK2, PDCD2L, PDE12, PDE7A, PDE9A, PDGFRA, PDHB, PDK1, PDK2, PDK3, PDLIM7, PDS5B, PDSS2, PEX11A, PGAP2, PGAP4, PGBD1, PGGT1B, PGM1, PGM2, PHC1, PHETA2, PHF10, PHF19, PHF3, PHF6, PHKA1, PHLDB2, PHTF2, PI4K2B, PICK1, PIF1, PIGB, PIGH, PIGM, PIGU, PIK3CB, PIMREG, PIP4K2C, PIP4P2, PITX2, PJA1, PKN2, PKN3, PKP2, PLAG1, PLCE1, PLCG1, PLEK2, PLEKHA5, PLEKHG2, PLEKHO1, PLIN2, PLK1, PLK4, PLPBP, PLPP2, PLRG1, PLS1, PLSCR1, PMPCB, PMS1, PNMA1, PNMA2, PNMA8A, PNPLA6, PNPT1, POC5, POGK, POGLUT2, POLA1, POLA2, POLD1, POLD3, POLE2, POLI, POLQ, POLR1B, POLR3C, POMGNT2, POT1, PPCS, PPIP5K2, PPP1R16A, PPP1R21, PPP1R26, PPP2R3C, PPP4R1, PPWD1, PRC1, PRELID2, PRELID3B, PRIM1, PRIM2, PRIMPOL, PRKAA1, PRKAA2, PRKACB, PRKD1, PRKD3, PRKRA, PRMT5, PRMT6, PRPF40B, PRPS1, PRPS2, PRPSAP2, PRRX1, PRXL2C, PSIP1, PSMC3IP, PSMD5, PSMG1, PSRC1, PTAR1, PTBP2, PTER, PTGER2, PTGFR, PTPDC1, PTPMT1, PTX3, PUS10, PXMP4, QNG1, QRSL1, QSER1, R3HDM1, RAB15, RAB23, RAB24, RAB27A, RAB27B, RAB29, RAB3IP, RAB6B, RACGAP1, RAD18, RAD21, RAD51, RAD51AP1, RAD54B, RAD54L, RALGPS2, RANBP6, RAPGEF6, RAPH1, RARG, RASEF, RASSF7, RAVER2, RB1, RBBP7, RBBP8, RBBP9, RBL1, RBM41, RBMX, RCCD1, RCHY1, RDH11, REEP1, RELCH, RFC1, RFC2, RFC3, RFC4, RFC5, RFX1, RFX2, RGS14, RGS19, RGS4, RHBDL3, RHNO1, RHOBTB2, RING1, RLIG1, RMI1, RMND5B, RNASEH2B, RNF146, RNF182, RNF214, RNGTT, RPA2, RPAIN, RPAP3, RPE, RPGRIP1L, RPL39L, RPP30, RPS6KA6, RPUSD3, RRAGA, RRAGD, RRM1, RRM2, RTKN, RTKN2, RTN4IP1, RUFY1, RUNDC1, RUSC1, S1PR5, SAAL1, SACK1D, SALL2, SAMD1, SAMD9L, SANBR, SAP30, SAPCD2, SARS2, SASS6, SAXO6, SCCPDH, SCFD1, SCLT1, SCML2, SCRN1, SCRN3, SEC22C, SEC23B, SEH1L, SEMA4B, SEMA6D, SENP7, SERAC1, SERPINB1, SERPINB9, SERTAD4, SETD7, SETDB2, SFI1, SFMBT1, SFR1, SFXN3, SFXN4, SGCE, SGMS2, SGO1, SGO2, SH2D4A, SH3BP1, SH3D19, SHCBP1, SHMT1, SHOX2, SHPRH, SIMC1, SIPA1, SIRT1, SIRT5, SIX4, SIX5, SKA1, SKA3, SLC11A2, SLC12A2, SLC16A14, SLC16A7, SLC1A1, SLC22A5, SLC25A12, SLC25A14, SLC25A24, SLC25A4, SLC25A40, SLC25A43, SLC29A1, SLC2A10, SLC35A1, SLC35A3, SLC35F2, SLC38A1, SLC38A2, SLC38A4, SLC38A9, SLC39A1, SLC39A8, SLC43A3, SLC46A3, SLC68A1, SLC6A15, SLC8A1, SLF1, SLF2, SLFN11, SMAD9, SMAP1, SMARCA1, SMARCA2, SMARCA5, SMARCAD1, SMARCC2, SMARCD3, SMC2, SMC4, SMC6, SMCO4, SMPD2, SMUG1, SMYD2, SMYD5, SNAP25, SNAPC2, SNAPIN, SNRNP40, SNTB1, SNW1, SNX10, SNX24, SOBP, SOCS2, SORD, SOX11, SOX12, SOX30, SP4, SPAG1, SPAG16, SPAG5, SPAST, SPATA2L, SPC25, SPDL1, SPICE1, SPIN1, SPIN4, SPMIP4, SPSB4, SPTLC3, SQOR, SRR, SRSF12, SSRP1, SSX2IP, ST3GAL6, ST8SIA4, STAMBPL1, STAT5B, STEAP1, STEAP2, STK26, STK36, STK38L, STK39, STON1, STRBP, STX11, STX7, STYX, SUCLA2, SURF2, SV2A, SYT11, SYT9, SYTL4, TACC3, TADA1, TAF2, TAF5, TAF9B, TANGO6, TARBP1, TARS2, TASOR, TASP1, TBC1D31, TBC1D4, TBL1XR1, TCEA1, TCF19, TCF4, TCHP, TDP2, TDRD7, TDRKH, TEDC2, TET2, TEX30, TGDS, TGFB1I1, THOC1, THOC6, THRB, THYN1, TIA1, TICRR, TIMELESS, TIMM9, TIPE1, TIPIN, TJP1, TLCD3A, TLCD4, TLCD5, TMCC2, TMCO6, TMEFF2, TMEM102, TMEM106B, TMEM106C, TMEM126A, TMEM144, TMEM154, TMEM168, TMEM169, TMEM177, TMEM179, TMEM182, TMEM184A, TMEM200A, TMEM209, TMEM218, TMEM220, TMEM234, TMEM237, TMEM39B, TMEM44, TMEM62, TMEM63A, TMEM71, TMLHE, TMOD2, TMPO, TMTC4, TMUB1, TNFRSF11B, TNS2, TOE1, TOGARAM1, TOM1L1, TOMM40L, TOP2A, TOPBP1, TOR1AIP1, TOR3A, TP73, TPD52, TPMT, TPX2, TRAF5, TRAM1L1, TRAPPC13, TRDMT1, TRIM14, TRIM45, TRIM47, TRIM59, TRIM6, TRIM65, TRIM68, TRIM7, TRIP4, TRIT1, TRMT10B, TRMT11, TRMT61B, TRO, TRPC1, TRPC3, TRPT1, TSEN2, TSLIG3A, TSLIG3B, TSPAN12, TTC27, TTC28, TTC5, TTC8, TTF2, TTI1, TTI2, TTK, TTLL5, TUBB2B, TUBD1, TUBGCP3, TUBGCP5, TUT4, TXNDC15, TYW2, UACA, UAP1, UAP1L1, UBA6, UBE2C, UBE2T, UBQLN2, UBR7, UBXN2B, UBXN8, UCHL5, UCK2, UFSP2, UGP2, UGT8, UHRF1, UHRF2, UNG, UPF3B, USP1, USP13, USP21, USP25, USP28, USP37, USP51, USP53, USP54, VASH1, VCAM1, VEPH1, VEZF1, VGLL3, VLDLR, VPS45, VPS54, VRK2, VSIG10, VSNL1, VSTM4, WDFY1, WDHD1, WDR17, WDR35, WDR54, WDR6, WDR73, WDR76, WEE1, WLS, WRAP73, WRN, XKR8, XRCC1, XYLB, XYLT2, YEATS2, YEATS4, ZBED5, ZBTB14, ZBTB47, ZC2HC1A, ZC3H10, ZC4H2, ZCCHC10, ZCCHC2, ZCCHC8, ZDHHC13, ZDHHC17, ZDHHC20, ZEB1, ZEB2, ZFAND1, ZFP1, ZFP37, ZFP69, ZFYVE19, ZGRF1, ZHX1, ZHX2, ZIC1, ZIC2, ZMYM3, ZMYM4, ZMYND11, ZNF112, ZNF133, ZNF184, ZNF232, ZNF26, ZNF260, ZNF280D, ZNF287, ZNF32, ZNF367, ZNF445, ZNF45, ZNF48, ZNF512B, ZNF521, ZNF559, ZNF567, ZNF624, ZNF639, ZNF664, ZNF678, ZNF700, ZNF711, ZNF772, ZNF821, ZNF853, ZNHIT2, ZSCAN26, ZSWIM5, ZSWIM9, ZWILCH

Column: supp_gr.220533.117_Supplemental_File_S5_TP53-regulated_gene_classes.xlsx-Sheet1-Unnamed_26
Caption: Supplemental Material
Genes (261): AARS1, ACOX3, ADNP, ADORA1, ADRB1, AFAP1L2, AGAP2, AGL, AHI1, AKAP11, ALMS1, APBA1, APOL3, APOOL, ARFGEF1, ARHGAP42, ARHGAP9, ARMCX1, ASAP3, ASB2, ATAD5, ATF7IP2, B4GALT6, BBS2, BBS4, BBS9, BDH2, BDP1, BLTP1, BMPER, C12orf60, C1D, C1QL4, C8orf48, CAAP1, CASP1, CATSPER1, CCDC106, CCDC125, CCDC190, CCDC28B, CCDC81, CCNA1, CCPG1, CEP72, CHFR, CHM, CIPC, CLCN4, CLSTN3, COG6, COQ3, CORO1A, CPED1, CPLANE2, CPNE3, CRMP1, CRYZL1, CWF19L1, CYP2J2, DCLRE1C, DDAH2, DDO, DIAPH2, DIRAS3, DKK2, DNAH14, DNAH5, DNAJC13, DOCK11, DPYD, DPYSL5, DYNC2LI1, EAF2, EFCAB7, EGF, EHHADH, ERCC6L2, ERCC8, EVC2, F12, FADS2, FANCD2, FAR1, FBXO4, FBXW9, FIG4, FILIP1, FMR1, FUNDC1, GALNT12, GALNT3, GBP2, GDPD1, GK, GPR137B, GPR183, HACL1, HASPIN, HIBCH, HIF1A, HOOK2, HPDL, HPRT1, HSD17B4, HSD17B6, HSD3B7, HSPA2, IFT52, IFT70A, IFTAP, IKZF4, IL22RA1, INTS4, INTS6, INTU, IQCC, ITGB8, JADE2, JMJD1C, KIAA1328, KIF24, KIFAP3, KLC4, LNX2, LRCH2, LRRC17, LRRC49, LRRC4B, MAGEE1, MAN2A1, MAOA, MAP2, MAPK10, MAST3, MDH1B, METTL3, MGA, MINDY1, MLF1, MX1, MYO5B, MYO5C, MYSM1, N4BP2L2, NACAD, NEMP1, NFE2L3, NME7, NMNAT3, NPR2, NUP155, NXPH3, ORC3, OXTR, PAAF1, PAPSS1, PARP11, PCM1, PDE1C, PECR, PGAP1, PGM5, PHIP, PIBF1, PIGA, PLEKHA4, POLB, POLG2, PRRG4, PTPRB, PTPRK, PYGL, RAB36, RAB42, RAC3, RAD50, RALGAPA2, RASSF2, SAMHD1, SEC23A, SEC23IP, SEMA3D, SFXN2, SHPK, SLC16A4, SLC25A10, SLC25A20, SLC27A3, SLC27A6, SLC29A2, SLC43A1, SLC45A3, SLC46A1, SMCHD1, SMPDL3A, SNX14, SOAT1, SOSTDC1, SPATA6, SPRED3, ST6GALNAC3, STAC2, STIL, STK33, STXBP3, STXBP4, STYK1, SUPT20H, SYT13, TAF1A, TANC2, TBC1D15, TBC1D19, TEK, TFCP2L1, THAP8, THTPA, TMEM14A, TMEM150A, TMEM231, TMEM53, TMEM67, TMTC3, TNK2, TPRKB, TRABD2A, TRIM23, TRPM7, TRPS1, TSPAN15, TSPAN2, TSTD2, TTC13, TTC33, UMAD1, USP24, USP43, VBP1, VPS50, WASHC5, WDR11, WDR7, WDSUB1, WRAP53, XKR5, XPO1, XRCC4, ZBTB10, ZCCHC4, ZFYVE16, ZMYM6, ZNF180, ZNF268, ZNF277, ZNF285, ZNF467, ZNF613, ZNF620, ZNF792, ZSCAN16

Column: supp_gr.220533.117_Supplemental_File_S9_TCGA_mutation_data.xlsx-SMG_identification_by_MutSigCV-Unnamed_1; supp_gr.220533.117_Supplemental_File_S9_TCGA_mutation_data.xlsx-SMG_identification_by_MutSigCV-Unnamed_6; supp_gr.220533.117_Supplemental_File_S9_TCGA_mutation_data.xlsx-SMG_identification_by_MutSigCV-Unnamed_11; supp_gr.220533.117_Supplemental_File_S9_TCGA_mutation_data.xlsx-SMG_identification_by_MutSigCV-Unnamed_16; supp_gr.220533.117_Supplemental_File_S9_TCGA_mutation_data.xlsx-SMG_identification_by_MutSigCV-Unnamed_21; and 15 more
Caption: Supplemental Material
Genes (269): A1CF, AADACL3, ACVR2A, ADAD1, AIM2, AKT1, AMER1, APBB1, APC, ARFGAP3, ARHGEF6, ARID1A, ARID2, ARID5B, ARL15, ATM, ATN1, ATP6V1C2, ATRX, B2M, BAP1, BIK, BIVM, BRAF, BTN2A2, CANX, CASP5, CASP8, CBFB, CBL, CBX7, CCND1, CD300A, CD5L, CD99L2, CDC42EP4, CDC50B, CDH1, CDKN1A, CDKN1B, CDKN2A, CEBPA, CHD4, CIC, CLSTN1, COL11A1, COQ9, CPEB1, CPLX3, CSNK2A1, CTCF, CTNNB1, CXXC1, CXXC4, CYP51A1, DDX10, DNMT3A, DPPA4, DTX2, EEF1B2, EGFR, EIF1AX, EIF4A2, EIF5A2, ELF3, EPHA2, EPS8, ERC2, FADS2, FAT1, FBXW7, FGFR2, FLT3, FLT3LG, FOXA1, FOXD4, FOXN3, FOXP1, FTSJ3, FUBP1, FUZ, FXR2, GABRG1, GAL3ST2, GATA3, GIGYF1, GPS2, GRM1, GSX1, GZMA, H3C2, HAMP, HAUS1, HDAC2, HHATL, HJV, HLA-B, HMGB2, HNRNPK, HOXA11, HOXB2, HRAS, HRCT1, HTATSF1, IDH1, IDH2, IL32, INO80E, INTS7, JTB, KDM5C, KDM6A, KEAP1, KEL, KHDC4, KIT, KMT2C, KRAS, KRTAP4-1, KRTAP5-5, LARP4B, LCE5A, LILRB1, LNP1, LRCH1, LRP10, LYPD3, MAGEA10, MAP2K4, MAP3K1, MBD4, MBD6, MDFI, MORC4, MSMB, MT1H, MUC7, MYB, MYC, MYH9, NAP1L5, NCOR1, NDC1, NEFH, NF1, NF2, NFE2L2, NHP2, NLRP6, NOB1, NOS1AP, NOTCH1, NPM1, NPPA, NPRL2, NRAS, NSD1, ODF1, OR10A2, OR10A5, OR10A7, PASD1, PBRM1, PCDH11Y, PCP4L1, PHF6, PIK3CA, PIK3R1, PLEKHG5, PODXL, POP5, PPM1D, PPP2R1A, PPP6C, PRB2, PRG4, PROM1, PTEN, PTMS, PTPA, PTPN11, PTTG1IP, RAD21, RANGAP1, RASA1, RB1, REV1, RFC4, RHOA, RIMS2, RNF14, RNF43, RPL22, RPL5, RPTN, RRP8, RUNX1, SCD, SEC63, SEMG1, SETD2, SFMBT2, SFTPC, SLAMF7, SLC22A14, SMAD2, SMAD4, SMDT1, SOX9, SPMIP5, SPOP, SPRR3, STAG2, STAU2, STK11, STK31, TAS2R43, TBL1XR1, TBX3, TCF12, TCF7L2, TCP10L, TET2, TEX13A, TG, TGFBR2, THBS4, TIMD4, TLR9, TMCC1, TMCO2, TMED10, TMEM127, TNFAIP6, TOX, TP53, TP53INP1, TPTE2, TREML2, TSNARE1, TSPAN4, TSPOAP1, TTBK2, TULP1, TXLNG, U2AF1, UPF3A, UTP3, UVRAG, VAMP3, VEGFB, VGLL3, VHL, VPS33B, VPS35L, WSB2, WT1, ZC3H11A, ZFP36L1, ZMIZ1, ZNF185, ZNF479, ZNF492, ZNF513, ZNF609, ZNF750, ZNF799, ZNF844, ZNG1A

Column: supp_gr.220533.117_Supplemental_File_S9_TCGA_mutation_data.xlsx-SMGs_in_TP53_wt_tumors-Unnamed_1; supp_gr.220533.117_Supplemental_File_S9_TCGA_mutation_data.xlsx-SMGs_in_TP53_wt_tumors-Unnamed_6; supp_gr.220533.117_Supplemental_File_S9_TCGA_mutation_data.xlsx-SMGs_in_TP53_wt_tumors-Unnamed_11; supp_gr.220533.117_Supplemental_File_S9_TCGA_mutation_data.xlsx-SMGs_in_TP53_wt_tumors-Unnamed_16; supp_gr.220533.117_Supplemental_File_S9_TCGA_mutation_data.xlsx-SMGs_in_TP53_wt_tumors-Unnamed_21; and 7 more
Caption: Supplemental Material
Genes (64): ACVR2A, AIM2, AMER1, APC, ARID1A, ARID2, ATM, B2M, BRAF, C12orf57, CASP8, CDC50B, CDH1, CDH10, CDKN1A, CDKN1B, CDKN2A, CIC, CTCF, CTNNB1, EGFR, ELF3, FBXW7, FOXA1, FUBP1, GATA3, GPS2, HDAC2, HRAS, IDH1, IL32, JTB, KDM6A, KEAP1, KMT2C, KRAS, KRTAP5-5, MAP2K4, MAP3K1, MUC7, NF1, NOTCH1, NRAS, ODF1, PDE1A, PIK3CA, PIK3R1, PPP6C, PTEN, RB1, RFC4, RNF43, RPL22, RUNX1, SEC63, SMAD4, SOX9, SPRR3, STK11, TBL1XR1, TGFBR2, TPTE, ZNF799, ZNG1A

Column: supp_gr.220533.117_Supplemental_File_S9_TCGA_mutation_data.xlsx-SMGs_in_TP53_mutant_tumors-Unnamed_1; supp_gr.220533.117_Supplemental_File_S9_TCGA_mutation_data.xlsx-SMGs_in_TP53_mutant_tumors-Unnamed_6; supp_gr.220533.117_Supplemental_File_S9_TCGA_mutation_data.xlsx-SMGs_in_TP53_mutant_tumors-Unnamed_11; supp_gr.220533.117_Supplemental_File_S9_TCGA_mutation_data.xlsx-SMGs_in_TP53_mutant_tumors-Unnamed_16; supp_gr.220533.117_Supplemental_File_S9_TCGA_mutation_data.xlsx-SMGs_in_TP53_mutant_tumors-Unnamed_21; and 7 more
Caption: Supplemental Material
Genes (40): ACVR2A, APC, ARID1A, ARID2, ATRX, B2M, BCLAF1, BRINP3, CAMKV, CASP8, CDKN1A, CDKN1B, CDKN2A, CSMD3, EGFR, FAT1, FBXW7, GATA3, IDH1, KDM6A, KEAP1, KRAS, MUC7, NF1, NOTCH1, NRAS, PADI2, PIK3CA, PIK3R1, PPP2R1A, PTEN, RB1, RPL22, STK11, TCF7L2, TMED10, TP53, TPTE2, ZNF513, ZNG1A

Column: supp_gr.220533.117_Supplemental_File_S10_TCGA_copy_number_data.xlsx-BRCA-Unnamed_17
Caption: Supplemental Material
Genes (5): BBC3, EPS8L2, INKA2, PARD6G, ZNF385A

Column: supp_gr.220533.117_Supplemental_File_S10_TCGA_copy_number_data.xlsx-OV-Unnamed_17
Caption: Supplemental Material
Genes (5): ANKRA2, ATF3, KLHL30, PARD6G, SUSD6

Column: supp_gr.220533.117_Supplemental_File_S7.xlsx-TP53_core_genes-Unnamed_1
Caption: Supplemental Material
Genes (100): ABCA12, ACER2, ADIRF, AMZ2, ANKRA2, ANXA4, APOBEC3C, APOBEC3H, ASCC3, ATF3, BAX, BBC3, BLCAP, BLOC1S2, BTG2, CCNG1, CD82, CDC42SE1, CDIP1, CDKN1A, CEL, CMBL, CSNK1G1, CYFIP2, CYSRT1, DCP1B, DDB2, DDIT4, DGKA, DNAI3, DRAM1, DUSP14, EFNB1, EI24, EPS8L2, ETV7, FAS, FBXO22, FDXR, FHL2, GADD45A, GDF15, GPR87, GRIN2C, HES2, IKBIP, INKA2, INPP1, ISCU, KANK3, KLHDC7A, KLHL30, LIF, LRP1, MDM2, MIMS2, NADSYN1, NINJ1, NUPR1, PANK1, PARD6G, PGF, PHLDA3, PHPT1, PLK2, PLK3, PNPO, POLH, PPM1D, PRDM1, PRKAB1, PRKX, PSTPIP2, PTP4A1, RAP2B, RNF19B, RPS27L, RRM2B, SERPINE1, SERTAD1, SESN1, SESN2, SULF2, SUSD6, TGFA, TIGAR, TMEM63B, TMEM68, TNFRSF10B, TP53I3, TP53INP1, TRAF4, TRIAP1, TSKU, XPC, ZMAT3, ZNF337, ZNF385A, ZNF561, ZNF79

Column: supp_gr.220533.117_Supplemental_File_S2_Total_RNAseq_data.xlsx-HCT116_TP53_KO-Unnamed_1
Caption: Supplemental Material
Genes (130): AARS1, ACSL5, ACTB, ACTG1, ANXA3, ARHGEF2, ARMC7, BBC3, BCLAF1, BHLHE41, BTG2, CAPN2, CARS1, CCN1, CCND1, CD44, CEBPB, CHAC1, CIRBP, CLIP2, CLK1, CPA4, CRY1, CTDSP2, CTSD, DDIT3, DDIT4, DDX10, DHRS3, DNAJB1, DNTTIP2, DUS3L, DUSP5, DUSP6, EGR1, EIF4A2, ETV5, F3, FDXR, FLYWCH1, FTL, GABARAPL1, GADD45B, GEMIN4, GID4, GRB7, GUF1, HCFC1, HMGN4, HNRNPDL, HNRNPH3, HNRNPU, HSPA1B, IER3, IER5L, IRF2BPL, JUNB, KCNJ2, KRT15, KRT80, MATR3, MISP, MRTO4, MT1E, MT1X, MYH15, MYL9, MYOF, NECTIN3, NOLC1, NOP56, NOP58, NR1D1, NR1D2, NR4A2, OR51B4, PABPC4, PDP2, PGPEP1, PHF13, PHLDB2, PLK2, PPARA, PPIA, PPP1R15A, PPP1R18, PPRC1, PRMT2IP, PTP4A1, RABGGTB, RARS1, RBM12, RSL1D1, SCNN1A, SEC24D, SERTAD3, SESN2, SIK1, SLC30A1, SLC38A2, SLC39A10, SLC7A11, SMAD7, SMIM3, SOX9, SPRY4, SQSTM1, SRSF2, SRSF3, SRSF5, SRSF6, SRSF7, STK40, TEAD3, TINAGL1, TNFRSF1A, TRIB1, TRIB3, TRIM23, TSR1, USP36, UTP4, VCPIP1, ZBTB2, ZBTB7B, ZFP36, ZNF16, ZNF551, ZNF594, ZNF740
